Paper: PMC9810535
Gene lists read by software from the paper's tables and supplementary files (Rummagene). Names were converted to human gene symbols, whatever the organism studied; row order is not kept.

Column: 41590_2022_1370_MOESM3_ESM.xlsx-Table_S2-Table_S2-MECOM_network_genes
Caption: Monoallelic mutations spanning the coding sequence of MECOM have been reported in at least 3**1**  Supplementary Tables 1–7
Genes (309): ABI3 ABRACL ACOT13 ADA AIF1 AKR1A1 ALDH1A1 ALDH2 ALYREF ANXA5 ARLN ARPC3 ATP5MC2 ATP5PD ATP5PO ATP6V1F ATXN2L AVP B2M BAALC BCL11A BEX2 BEX3 BIN1 BLOC1S1 BLOC1S2 BLVRB BRI3 BST2 BTF3 BTG1 C1QTNF4 CAPZA2 CAPZB CAST CBX2 CCDC25 CD109 CD164 CD47 CD48 CD52 CD53 CD59 CD74 CD79B CD99 CDC26 CENPF CHCHD1 CHMP2B CKS1B CKS2 CLEC2B CMC1 COX6A1 COXFA4 CPNE3 CRHBP CSNK2B CST3 CSTB CTHRC1 CTNNB1 CTSS CYB5A CYBA CYP1B1 CYSLTR1 CYSTM1 CYTL1 DDAH2 DEGS1 DLK1 DPY30 DUSP3 DUSP6 DYNLL1 EBPL EIF3E ELN ENY2 ETS2 FCGRT FERMT3 FLYWCH2 FTH1 FXYD5 GABARAPL2 GALNT2 GCA GCHFR GIMAP1 GIMAP7 GLIPR1 GLS GLYATL2 GMFG GNA12 GNAI1 GNAI2 GNAS GNG11 GNG5 GPSM3 GSN GSTP1 GTF2A2 GTF2H5 GUCY1A1 H3-3A HEMGN HHEX HINT1 HLA-A HLA-B HLA-C HLA-DMA HLA-DMB HLA-DPA1 HLA-DPB1 HLA-DQA1 HLA-DQB1 HLA-DRA HLA-DRB1 HLA-DRB5 HLA-E HMGB2 HMMR HNRNPH1 HOPX HOXA7 HOXA9 HPF1 IAH1 IFI16 IFI27L2 IFITM3 IFT25 IGFBP7 INPP4B ISCU ITM2B ITM2C JAK3 JAML KRAS KRT10 LACTB2 LAMTOR5 LIMS1 LPAR6 LPIN1 LPXN LRRC75A LSM6 LSM8 LST1 LTB MAGED2 MAGOH MARCKS MCUB MDK MECOM MED30 MEF2C MFAP2 MIDEAS MLF2 MLLT3 MMRN1 MPG MPLKIP MPV17 MRPL16 MS4A4A MSI2 MSRB2 MX1 MYL12A MYL6 MZB1 NBDY NDUFB3 NDUFB5 NDUFB8 NFKBIA NFU1 NPC2 NRIP1 NTPCR NUTF2 OCIAD2 OPTN PAIP2 PARP14 PCBD1 PCBP2 PDCD5 PDLIM2 PFDN4 PFDN5 PHACTR1 PLAC8 PLGRKT PLSCR1 PNISR POLR1H PPIA PRDX1 PROCR PRSS2 PSIP1 PSMA1 PSMA5 PSMB8 PSMB9 PSME1 PSME2 PTPRC PTTG1 RAB13 RABAC1 RBPMS RCBTB2 RGS10 RGS19 RPL11 RPL15 RPL19 RPL23A RPL24 RPL27A RPL29 RPL32 RPL6 RPL7A RPL9 RPS18 RPS24 RPS27A RPS27L RPS29 RPS6 RPS7 S100A11 S100A4 S100B S100Z SCAMP2 SCP2 SDHC SDHD SELENOH SELENOK SELENOW SEPTIN9 SH3BGRL SH3BP5 SHANK3 SLC25A5 SMDT1 SMIM30 SNCA SNRNP40 SNX3 SOCS2 SPINK2 SPINT2 SRP9 SRSF9 SSBP3 STAB1 STAT1 SUMO1 SUMO2 SVIP TCEAL9 TCF4 TLE5 TM4SF1 TMEM14C TMEM219 TMEM256 TMEM59 TMSB10 TMSB4X TNFRSF4 TOP2A TPRKB TPT1 TRAF3IP2 TRIM22 TRMT112 TROAP TUBA1C TXN TXNIP UBALD2 UBE2C UBE2L6 UPF3A UQCRB VIM WASHC3 XPA ZCRB1 ZNF706

Column: 41590_2022_1370_MOESM3_ESM.xlsx-Table_S2-Unnamed_7
Caption: Monoallelic mutations spanning the coding sequence of MECOM have been reported in at least 3**1**  Supplementary Tables 1–7
Genes (393): ACAT2 ADRM1 ADSS2 AFG3L2 AGPAT2 AIP ALDOA ALG3 ANKRD13D ANXA1 ANXA2 APLP2 APRT ARHGDIA ARRB2 ATAD2 ATF4 ATOX1 ATP5F1A ATP5F1B ATP5F1E ATP5ME ATP5MJ ATP5MK ATP6V0B AUP1 BCAP31 BOP1 BRI3BP BRMS1 BSG C8orf82 C9orf78 CALR CANX CCDC124 CCDC85B CCT3 CCT5 CCT7 CCT8 CD33 CD63 CD84 CDV3 CEBPA CEBPZ CENPV CFD CHKA CHPT1 CIAPIN1 CLEC11A CLINT1 CMSS1 COPE COPS9 COTL1 COX6B1 COX7A2 COX7B CSKMT CST7 CTSG CYCS DCTPP1 DCXR DDIT4 DDX18 DDX21 DDX49 DENND10 DHCR7 DKC1 DPM3 DSTN DYNC1H1 EBNA1BP2 EBP ECE2 ECI1 EEF2 EFTUD2 EIF3A EIF3B EIF4A1 EIF4EBP1 EIF4G1 EIF5 ELOB ENDOG ENO1 EPN1 ERP29 EXD3 FAM107B FARSA FASN FBL FCER1A FCER1G FDFT1 FDPS FKBP11 FKBP4 FLNA FNBP4 FTL GADD45GIP1 GAL GALNT1 GAPDH GATA2 GDI2 GFI1B GHITM GLUL GPATCH4 GPI GRK2 GRPEL1 GTPBP4 H1-10 H4C3 HAX1 HCST HMGCS1 HMGN2 HNRNPM HNRNPU HPGDS HRH2 HSP90AB1 HSP90B1 HSPA5 HSPA8 HSPA9 HSPBP1 HSPD1 IARS2 IDH3B IER2 IER3IP1 IFITM1 IGFBP2 IGLL1 ILF3 IMP3 IQGAP2 IRAK1 ISOC2 ITGA4 JARID2 JPT1 KIF5B KRTCAP2 LAS1L LDHA LGALS1 LMO4 LONP1 LRPAP1 LRPPRC LRRC59 LSM7 LYZ MATK MAZ MCM3 MCM5 MCM7 MCRIP2 MESD MFSD12 MICOS13 MIF MLEC MMAB MPO MRPL12 MRPL41 MRPL52 MRPS12 MRPS21 MRPS26 MRPS34 MT-CO3 MT-CYB MT-ND1 MT-ND3 MT-ND4 MT-ND5 MT-ND6 MT2A MTDH MYB MYBL2 MYC MYDGF MYH9 MYO1F NAA10 NAA38 NABP2 NBEAL1 NCOA4 NDUFA13 NDUFB2 NICOL1 NKTR NME2 NOLC1 NOP56 NPW NUCB2 NUCLEOLIN NUDC ODC1 P4HB PA2G4 PABPC4 PCM1 PDAP1 PDCD11 PDIA3 PDIA6 PGAM1 PGD PGK1 PGP PHGDH PHPT1 PLAUR PLEK PLEKHB2 PLIN2 PMM2 PNP PODXL2 POLE3 POLR2I POLR2L PPIB PPM1G PPP6R1 PRAM1 PRDX4 PRELID1 PRKCSH PRMT1 PRPF38B PRPF6 PRSS57 PSAT1 PSMA7 PSMC3 PSMD3 PSMD7 PSMD8 PTBP1 PTPN6 PTPN7 PUM3 PXK PYGL RAB32 RABL6 RAC3 RASGRP2 RBM39 RFLNB RHOG RILPL2 RNASEH1 RNASET2 RNF130 RNF24 ROMO1 RPL17 RPL22L1 RPL28 RPL35 RPL36 RPL36A RPL37A RPL41 RPL7L1 RPS10 RPS19BP1 RPS26 RPS27 RPS28 RPS5 RRBP1 RUNX1 RUVBL1 RUVBL2 SAMD1 SAMM50 SDF2L1 SEC61A1 SELENOS SERBP1 SERPINB1 SET SF3B1 SF3B2 SF3B5 SHMT2 SIGMAR1 SLBP SLC16A3 SLC1A5 SLC27A2 SLC27A5 SLC39A3 SLC75A1 SLC7A5 SLIRP SMARCA4 SMARCC1 SMC1A SNF8 SNRPG SON SORD SPI1 SPN SQLE SRGN SRM SRRM1 SRRM2 SSR1 SSRP1 ST3GAL4 STOML2 STUB1 STXBP2 SUPT16H SURF4 SYNCRIP SYNGR2 TCF25 TDG TECR TENT5A TFDP1 TGOLN2 THOP1 THRAP3 TIMM10 TIMM13 TIMM8B TIMP1 TKT TMA7 TMED3 TMEM147 TMEM258 TMEM97 TNFAIP8 TNFSF13B TOMM40 TOMM5 TOMM7 TPI1 TRAP1 TRIM28 TUBB6 TUFM TXNDC17 TXNL4A TXNRD1 UBE2M UBE2S UBL5 UQCR10 UQCR11 UQCRQ URI1 USP48 VAT1 VCP VDAC1 XBP1 XRCC6 YARS1 YDJC YIF1A YTHDC1 ZEB2 ZNF580

Column: 41590_2022_1370_MOESM3_ESM.xlsx-Table_S3-MECOM_down_genes; 41590_2022_1370_MOESM3_ESM.xlsx-Table_S7-MECOM_down_genes
Caption: Monoallelic mutations spanning the coding sequence of MECOM have been reported in at least 3**1**  Supplementary Tables 1–7
Genes (293): ABI3 ABRACL ACOT13 ADA AIF1 AKR1A1 ALDH1A1 ALDH2 ALYREF ANXA5 ARLN ARPC3 ATP6V1F ATXN2L AVP B2M BAALC BCL11A BEX2 BIN1 BLOC1S1 BLOC1S2 BLVRB BRI3 BST2 BTF3 BTG1 C1QTNF4 CAPZA2 CAPZB CAST CBX2 CCDC25 CD109 CD164 CD47 CD48 CD52 CD53 CD59 CD74 CD79B CD99 CDC26 CENPF CHCHD1 CHMP2B CKS1B CKS2 CLEC2B CMC1 COX6A1 COXFA4 CPNE3 CRHBP CSNK2B CST3 CSTB CTHRC1 CTNNB1 CTSS CYB5A CYBA CYP1B1 CYSLTR1 CYSTM1 CYTL1 DDAH2 DEGS1 DLK1 DPY30 DUSP3 DUSP6 DYNLL1 EBPL EIF3E ELN ENY2 ETS2 FCGRT FERMT3 FLYWCH2 FTH1 FXYD5 GABARAPL2 GALNT2 GCA GCHFR GIMAP1 GIMAP7 GLIPR1 GLS GLYATL2 GMFG GNA12 GNAI1 GNAI2 GNAS GNG11 GNG5 GPSM3 GSN GSTP1 GTF2A2 GTF2H5 H3-3A HEMGN HHEX HINT1 HLA-A HLA-B HLA-C HLA-DMA HLA-DMB HLA-DPA1 HLA-DPB1 HLA-DQA1 HLA-DQB1 HLA-DRA HLA-DRB1 HLA-DRB5 HLA-E HMGB2 HMMR HNRNPH1 HOPX HOXA7 HOXA9 IAH1 IFI16 IFI27L2 IFITM3 IFT25 IGFBP7 INPP4B ISCU ITM2B ITM2C JAK3 JAML KRAS KRT10 LACTB2 LAMTOR5 LIMS1 LPAR6 LPIN1 LPXN LRRC75A LSM6 LSM8 LST1 LTB MAGED2 MAGOH MDK MECOM MED30 MEF2C MFAP2 MIDEAS MLF2 MLLT3 MMRN1 MPG MPLKIP MPV17 MRPL16 MS4A4A MSI2 MSRB2 MX1 MYL12A MYL6 MZB1 NDUFB3 NDUFB5 NDUFB8 NFKBIA NFU1 NPC2 NRIP1 NTPCR NUTF2 OCIAD2 OPTN PAIP2 PARP14 PCBD1 PCBP2 PDCD5 PDLIM2 PFDN4 PFDN5 PHACTR1 PLAC8 PLGRKT PLSCR1 PNISR POLR1H PPIA PRDX1 PROCR PSIP1 PSMA1 PSMA5 PSMB8 PSMB9 PSME1 PSME2 PTPRC PTTG1 RAB13 RABAC1 RBPMS RCBTB2 RGS10 RGS19 RPL11 RPL15 RPL19 RPL23A RPL24 RPL27A RPL29 RPL32 RPL6 RPL7A RPL9 RPS18 RPS24 RPS27A RPS27L RPS29 RPS6 RPS7 S100A11 S100A4 S100B S100Z SCAMP2 SCP2 SDHC SDHD SEPTIN9 SH3BGRL SH3BP5 SHANK3 SLC25A5 SMDT1 SNCA SNRNP40 SNX3 SOCS2 SPINK2 SPINT2 SRP9 SRSF9 SSBP3 STAB1 STAT1 SUMO1 SUMO2 SVIP TCF4 TLE5 TM4SF1 TMEM14C TMEM219 TMEM256 TMEM59 TMSB10 TMSB4X TNFRSF4 TOP2A TPRKB TPT1 TRAF3IP2 TRIM22 TRMT112 TROAP TUBA1C TXN TXNIP UBALD2 UBE2C UBE2L6 UPF3A UQCRB VIM XPA ZCRB1 ZNF706

Column: 41590_2022_1370_MOESM3_ESM.xlsx-Table_S3-MECOM_up_genes; 41590_2022_1370_MOESM3_ESM.xlsx-Table_S7-MECOM_up_genes
Caption: Monoallelic mutations spanning the coding sequence of MECOM have been reported in at least 3**1**  Supplementary Tables 1–7
Genes (377): ACAT2 ADRM1 ADSS2 AFG3L2 AGPAT2 AIP ALDOA ALG3 ANKRD13D ANXA1 ANXA2 APLP2 APRT ARHGDIA ARRB2 ATAD2 ATF4 ATOX1 ATP6V0B AUP1 BCAP31 BOP1 BRI3BP BRMS1 BSG C8orf82 C9orf78 CALR CANX CCDC124 CCDC85B CCT3 CCT5 CCT7 CCT8 CD33 CD63 CD84 CDV3 CEBPA CEBPZ CENPV CFD CHKA CHPT1 CIAPIN1 CLEC11A CLINT1 CMSS1 COPE COTL1 COX6B1 COX7A2 COX7B CST7 CTSG CYCS DCTPP1 DCXR DDIT4 DDX18 DDX21 DDX49 DENND10 DHCR7 DKC1 DPM3 DSTN DYNC1H1 EBNA1BP2 EBP ECE2 ECI1 EEF2 EFTUD2 EIF3A EIF3B EIF4A1 EIF4EBP1 EIF4G1 EIF5 ENDOG ENO1 EPN1 ERP29 EXD3 FAM107B FARSA FASN FBL FCER1A FCER1G FDFT1 FDPS FKBP11 FKBP4 FLNA FNBP4 FTL GADD45GIP1 GAL GALNT1 GAPDH GATA2 GDI2 GFI1B GHITM GLUL GPATCH4 GPI GRPEL1 GTPBP4 H1-10 H4C3 HAX1 HCST HMGCS1 HMGN2 HNRNPM HNRNPU HPGDS HRH2 HSP90AB1 HSP90B1 HSPA5 HSPA8 HSPA9 HSPBP1 HSPD1 IARS2 IDH3B IER2 IER3IP1 IFITM1 IGFBP2 IGLL1 ILF3 IMP3 IQGAP2 IRAK1 ISOC2 ITGA4 JARID2 KIF5B KRTCAP2 LAS1L LDHA LGALS1 LMO4 LONP1 LRPAP1 LRPPRC LRRC59 LSM7 LYZ MATK MAZ MCM3 MCM5 MCM7 MFSD12 MICOS13 MIF MLEC MMAB MPO MRPL12 MRPL41 MRPL52 MRPS12 MRPS21 MRPS26 MRPS34 MT-CO3 MT-CYB MT-ND1 MT-ND3 MT-ND4 MT-ND5 MT-ND6 MT2A MTDH MYB MYBL2 MYC MYDGF MYH9 MYO1F NAA10 NAA38 NABP2 NBEAL1 NCOA4 NDUFA13 NDUFB2 NICOL1 NKTR NME2 NOLC1 NOP56 NPW NUCB2 NUCLEOLIN NUDC ODC1 P4HB PA2G4 PABPC4 PCM1 PDAP1 PDCD11 PDIA3 PDIA6 PGAM1 PGD PGK1 PGP PHGDH PHPT1 PLAUR PLEK PLEKHB2 PLIN2 PMM2 PNP PODXL2 POLE3 POLR2I POLR2L PPIB PPM1G PPP6R1 PRAM1 PRDX4 PRELID1 PRKCSH PRMT1 PRPF38B PRPF6 PRSS57 PSAT1 PSMA7 PSMC3 PSMD3 PSMD7 PSMD8 PTBP1 PTPN6 PTPN7 PUM3 PXK PYGL RAB32 RABL6 RAC3 RASGRP2 RBM39 RHOG RILPL2 RNASEH1 RNASET2 RNF130 RNF24 ROMO1 RPL17 RPL22L1 RPL28 RPL35 RPL36 RPL36A RPL37A RPL41 RPL7L1 RPS10 RPS19BP1 RPS26 RPS27 RPS28 RPS5 RRBP1 RUNX1 RUVBL1 RUVBL2 SAMD1 SAMM50 SDF2L1 SEC61A1 SERBP1 SERPINB1 SET SF3B1 SF3B2 SF3B5 SHMT2 SIGMAR1 SLBP SLC16A3 SLC1A5 SLC27A2 SLC27A5 SLC39A3 SLC75A1 SLC7A5 SLIRP SMARCA4 SMARCC1 SMC1A SNF8 SNRPG SON SORD SPI1 SPN SQLE SRGN SRM SRRM1 SRRM2 SSR1 SSRP1 ST3GAL4 STOML2 STUB1 STXBP2 SUPT16H SURF4 SYNCRIP SYNGR2 TCF25 TDG TECR TFDP1 TGOLN2 THOP1 THRAP3 TIMM10 TIMM13 TIMM8B TIMP1 TKT TMA7 TMED3 TMEM147 TMEM258 TMEM97 TNFAIP8 TNFSF13B TOMM40 TOMM5 TOMM7 TPI1 TRAP1 TRIM28 TUBB6 TUFM TXNDC17 TXNL4A TXNRD1 UBE2M UBE2S UBL5 UQCR10 UQCR11 UQCRQ URI1 USP48 VAT1 VCP VDAC1 XBP1 XRCC6 YARS1 YDJC YIF1A YTHDC1 ZEB2 ZNF580

Column: 41590_2022_1370_MOESM3_ESM.xlsx-Table_S4-gene
Caption: Monoallelic mutations spanning the coding sequence of MECOM have been reported in at least 3**1**  Supplementary Tables 1–7
Genes (210): ABI3 ABRACL ADA AIF1 AKR1A1 ALDH1A1 ALDH2 ALYREF ANXA5 ARLN ARPC3 ATP5PD ATP5PO ATP6V1F ATXN2L AVP BAALC BCL11A BIN1 BLOC1S2 BLVRB BTF3 BTG1 CAPZA2 CAPZB CAST CBX2 CD109 CD164 CD47 CD48 CD53 CD59 CD79B CHCHD1 CHMP2B CKS2 CMC1 COX6A1 COXFA4 CPNE3 CRHBP CSNK2B CSTB CTHRC1 CTSS CYBA CYP1B1 CYSLTR1 CYSTM1 DDAH2 DEGS1 DLK1 DPY30 EBPL EIF3E ELN ENY2 ETS2 FCGRT FERMT3 FTH1 FXYD5 GALNT2 GIMAP7 GLIPR1 GLS GMFG GNA12 GNAI2 GNAS GNG11 GNG5 GSN GTF2A2 GUCY1A1 H3-3A HEMGN HHEX HINT1 HLA-A HLA-C HLA-DMB HLA-DPA1 HLA-DPB1 HLA-DRA HLA-DRB1 HLA-DRB5 HLA-E HNRNPH1 HOPX HOXA7 HOXA9 HPF1 IAH1 IFITM3 IFT25 INPP4B ISCU ITM2B ITM2C KRAS LACTB2 LIMS1 LPAR6 LPIN1 LPXN LSM6 LST1 MARCKS MCUB MDK MECOM MIDEAS MLF2 MPLKIP MPV17 MSI2 MSRB2 MX1 MYL12A MYL6 MZB1 NDUFB3 NFKBIA NFU1 NRIP1 NTPCR NUTF2 OCIAD2 OPTN PARP14 PCBD1 PDCD5 PDLIM2 PFDN4 PFDN5 PHACTR1 PLAC8 PLGRKT PLSCR1 PNISR PPIA PRDX1 PROCR PSIP1 PSMA1 PSMA5 PSMB8 PSMB9 PSME2 PTPRC RAB13 RABAC1 RBPMS RCBTB2 RGS10 RGS19 RPL11 RPL19 RPL23A RPL24 RPL27A RPL29 RPL9 RPS18 RPS24 RPS27A RPS29 S100A11 S100A4 S100B SDHC SDHD SELENOK SELENOW SH3BP5 SLC25A5 SMDT1 SMIM30 SNCA SNX3 SOCS2 SPINK2 SPINT2 SRP9 SRSF9 STAT1 SUMO1 SUMO2 SVIP TCEAL9 TLE5 TM4SF1 TMEM14C TMSB10 TNFRSF4 TPRKB TRAF3IP2 TRMT112 TROAP TUBA1C TXNIP UBALD2 UBE2C UBE2L6 UQCRB WASHC3 XPA ZNF706

Column: 41590_2022_1370_MOESM3_ESM.xlsx-Table_S5-gene
Caption: Monoallelic mutations spanning the coding sequence of MECOM have been reported in at least 3**1**  Supplementary Tables 1–7
Genes (249): ACAT2 ADRM1 ADSS2 AFG3L2 ALG3 ANKRD13D ANXA1 APRT ARHGDIA ATAD2 ATF4 ATOX1 ATP5F1B ATP5F1E ATP5MK ATP6V0B AUP1 BCAP31 BOP1 BRI3BP BRMS1 BSG C8orf82 C9orf78 CALR CANX CCDC124 CCDC85B CCT8 CD63 CD84 CEBPA CENPV CFD CHKA CHPT1 CLINT1 CMSS1 COPE COPS9 COTL1 COX6B1 COX7A2 CST7 CTSG CYCS DCTPP1 DCXR DDX18 DDX21 DENND10 DKC1 DPM3 DSTN DYNC1H1 EBNA1BP2 EBP ECI1 EEF2 EFTUD2 EIF3A EIF3B EIF4EBP1 EIF4G1 ELOB ENDOG EPN1 EXD3 FAM107B FARSA FASN FBL FCER1G FDPS FKBP11 FKBP4 FTL GALNT1 GAPDH GATA2 GDI2 GLUL GPI GRK2 GRPEL1 H1-10 H4C3 HAX1 HMGCS1 HMGN2 HNRNPU HPGDS HSP90AB1 HSP90B1 HSPA5 HSPA9 HSPBP1 HSPD1 IARS2 IDH3B IER3IP1 IFITM1 ILF3 IMP3 IQGAP2 IRAK1 ITGA4 JARID2 JPT1 KIF5B LGALS1 LMO4 LONP1 LRRC59 LSM7 MATK MAZ MCM3 MCM5 MCRIP2 MESD MFSD12 MLEC MMAB MPO MRPL12 MRPL41 MRPS26 MRPS34 MTDH MYB MYBL2 MYC MYH9 NAA38 NDUFA13 NDUFB2 NKTR NOLC1 NOP56 NUCLEOLIN ODC1 PA2G4 PABPC4 PCM1 PDIA6 PGP PHPT1 PLEK PNP PODXL2 POLR2I POLR2L PPIB PPM1G PPP6R1 PRDX4 PRKCSH PRMT1 PRPF38B PRPF6 PSMA7 PSMC3 PSMD3 PSMD7 PSMD8 PTPN7 PXK PYGL RAB32 RAC3 RBM39 RFLNB RILPL2 RNASEH1 RNASET2 RNF130 RNF24 ROMO1 RPL17 RPL22L1 RPL28 RPL35 RPL36 RPL36A RPL41 RPS26 RPS28 RPS5 RRBP1 SDF2L1 SERBP1 SF3B1 SF3B2 SF3B5 SIGMAR1 SLBP SLC27A2 SLC27A5 SLC75A1 SMARCA4 SMARCC1 SNRPG SON SORD SPI1 SPN SQLE SRM SRRM1 SSR1 STOML2 SURF4 SYNCRIP TCF25 TECR TENT5A TFDP1 TGOLN2 THOP1 THRAP3 TIMM10 TIMP1 TKT TMED3 TMEM147 TMEM97 TNFSF13B TOMM40 TOMM7 TRIM28 TUBB6 TUFM TXNL4A TXNRD1 UBE2M UBE2S UQCR11 UQCRQ URI1 USP48 VAT1 VCP VDAC1 XBP1 YDJC YIF1A ZEB2 ZNF580
